Paper: PMC7899648
Source: Rummagene, which extracts columns of genes from supplementary tables. Genes are given as human symbols even where the study used another organism, and not in the table's order.

Column: elife-61630-supp2.xlsx-Blad1-Subset_of_TFE3_targets_upregulated_in_FLCNNEG_RPTEC_cluster_3_boxed_yellow_in_Figure_3A
Caption: be upregulated in all three FLCNNEG cell lines (Figure 3A, cluster 3, boxed yellow, **Supplementary file 2**)  Table showing subset of TFE3 targets upregulated in FLCNNEG RPTEC (cluster 3, boxed yellow in Figure 3A)
Genes (115): SIAE NPC1 CREG1 LIPA FBXO32 GBA1 MANBA DAPK1 BCL2 PSAP BAD ATP6V1E1 PPT1 AMDHD2 CLN3 ATP6V0A1 ARHGAP12 IL17RD CPVL MCOLN1 GLMP ARSG CTNS NEU1 CTSS MPO ESRRG GABARAP HPS1 GM2A HRK EPAS1 RAB7A CTSB ATP6V0C MLPH FNIP2 FAS LGMN GLA ATP6V0E1 VPS18 SCPEP1 SLC36A1 WDR19 ATG9B CTH CD63 TMEM9 CPEB1 MVP ATP6V0B GABARAPL2 CTSH SGSH ATP6V1D TSPAN1 SMPD1 RRAGC CLCN7 GPR137B GNPTG ATP6V1B2 TGM2 IFI30 ARSA ANXA9 ATP6V0D2 HPS5 SQSTM1 DNASE2 TMEM192 HEXB CTSD PIP4P1 NAGLU FUCA1 LAMP3 ATG4A ASAH1 VPS8 GLB1 M6PR NAGPA NPC2 IDUA CTSA OSTM1 ATP6AP1 EPB41 LAMP2 ATG4D VPS11 HPSE GPNMB APP SLC38A6 ATP6V1H SULT1C2 PPM1H ATP6V0D1 CTSL ANK2 ATP6V1G1 SLC17A5 LITAF STK33 EPDR1 TPP1 VPS33A ATP6V1C1 CD68 UVRAG GK5 CHN2
